Source: Rummagene, which extracts columns of genes from supplementary tables. Genes are given as human symbols even where the study used another organism, and not in the table's order.

Genes (30): CUX1, ACTL7B, C3orf70, CPNE7, BCORL1, INTS11, VPS9D1, MCRIP2, AFF2, COL5A1, CTCF, SPMAP1, CGNL1, FAM228A, BRSK2, CDH23, BOK, DNAAF2, BOLA2B, CBFA2T3, ARSB, BCL2L11, ANKRD30A, AGAP2, AMIGO3, ARHGEF10, RMC1, TMEM248, ACOT7, CHMP6
Column: oncotarget-06-101-s001.pdf-1-Gene
Caption: of 4450 (40%) in normal mucosa in the 5′-gene related region, (Figure 1A and **Figure S1A**)

Genes (31): GRAMD4, HCFC1, DUSP9, F8, FRMD1, EGR3, HAGHL, CPTP, GPR75, ABHD17C, GPR45, GTF2I, ELF4, EMD, EIF4E3, FTMT, EFNB1, EVX1, CXCL12, FOXI3, GPR135, HDLBP, FTHL17, GPC1, F8A3, DOC2B, FRAT1, GAL, GATA5, GAS1, DDAH2
Column: oncotarget-06-101-s001.pdf-3-Gene
Caption: of 4450 (40%) in normal mucosa in the 5′-gene related region, (Figure 1A and **Figure S1A**)

Genes (31): DNAAF5, NKX2-4, KIF12, LRIG1, JAG1, MECP2, LRRFIP1, INSL6, LY6K, MPV17L, IGFBPL1, KDM3B, NIN, HES5, MAP7D2, KCTD11, LSP1, HHEX, KCNAB3, LAGE3, HMGA1, ASPNAT, KCTD1, LONRF2, MRPL40, MEST, MFSD6, MOV10L1, LPAR1, HSF2BP, KRTCAP3
Column: oncotarget-06-101-s001.pdf-5-Gene
Caption: of 4450 (40%) in normal mucosa in the 5′-gene related region, (Figure 1A and **Figure S1A**)

Genes (29): PRKACG, PPP1R9A, OTUD6A, PPP1R2C, OXCT2, PLXNC1, NUP210, ROCK2, NR0B1, RCAN1, PXK, PGRMC1, RRP1B, RORA, PLEKHA2, NR1D2, PIP5K1C, PLXNA1, NPTX1, PNMA6A, OTUD1, PAFAH1B1, PREB, POLR2I, SCX, RNF19B, QRICH2, RIMKLA, NUDT11
Column: oncotarget-06-101-s001.pdf-7-Gene
Caption: of 4450 (40%) in normal mucosa in the 5′-gene related region, (Figure 1A and **Figure S1A**)

Genes (36): TUBA3D, TAF1, TDRD6, YWHAH, SLC25A2, UPB1, TMEM185A, SLC29A4, ZC3HAV1L, SLC30A1, ZIC3, TBCB, TMEM187, PRSS50, TACC2, XKR6, SMAD3, SNAP91, ZNF718, TMEM47, TUBA3E, ZNF777, TMEM65, YY2, WDR88, DCAF4L1, SOX30, ZNF639, TFE3, SOX9, ZNF786, TRPC3, SH3RF1, UNC5D, TBL1X, DCAF4L2
Column: oncotarget-06-101-s001.pdf-9-Gene
Caption: of 4450 (40%) in normal mucosa in the 5′-gene related region, (Figure 1A and **Figure S1A**)

Genes (35): PRSS21, STK25, FJX1, ADCY5, GCNA, C2CD4C, NKX6-2, ATG10, YJEFN3, DCAF12L1, NUDT19, SELENOO, MRTFA, KCNJ12, ABCD1, TSPYL2, PTPN20, NDUFA13, DCAF12L2, MMGT1, ADM2, MAP7D3, PLK5, SOX1, CLCN7, PTF1A, WIF1, CCNY, MBP, B3GNT9, PAQR4, FGD1, VMA21, BCAP31, GGN
Column: oncotarget-06-101.pdf-1-Gene

Paper: PMC4381581
